Paper: PMC12608640
Source: Rummagene, which extracts columns of genes from supplementary tables. Genes are given as human symbols even where the study used another organism, and not in the table's order.

Column: diagnostics-15-02735.nxml-Table_4-Target_Genes
Genes (16): E2F3, E2F1, CDC25A, LRP6, RUNX2, BMI1, HMGB1, VEGFA, BIRC5, BCL2, HDGF, TP63, SMAD7, BCL6, PTEN, IGF1R
